Source: Rummagene, which extracts columns of genes from supplementary tables. Genes are given as human symbols even where the study used another organism, and not in the table's order.

Genes (8): CDK7, CDK6, CDK4, CDK2, CDK5, CDK9, CDK1, CDK8
Column: v1.xml-Table_1-CDK

Paper: PMC3778156
